Source: Rummagene, which extracts columns of genes from supplementary tables. Genes are given as human symbols even where the study used another organism, and not in the table's order.

Genes (1039): ABCF1, ABRACL, ACP1, ACTB, ACTG1, ACTR3, ADRM1, ADSL, AHSA1, AIMP1, AK2, ALDOA, ANAPC11, ANP32A, ANP32B, ANP32E, ANXA2, AP2B1, AP2S1, APEX1, APOBEC3C, APOBEC3G, APRT, ARF1, ARF4, ARF5, ARF6, ARHGDIA, ARID5B, ARL6IP4, ARLN, ARPC1B, ARPC2, ARPC3, ARPC4, ARPC5L, ATOX1, ATP1B3, ATP5F1A, ATP5F1B, ATP5F1C, ATP5F1D, ATP5F1E, ATP5IF1, ATP5MC1, ATP5MC2, ATP5MC3, ATP5ME, ATP5MF, ATP5MG, ATP5MJ, ATP5MK, ATP5PB, ATP5PD, ATP5PF, ATP5PO, ATP6V0B, ATP6V0E1, ATP6V1F, AUP1, AURKAIP1, B2M, BANF1, BATF, BATF3, BAX, BAZ1A, BBLN, BCL7C, BCLAF1, BEST1, BIRC3, BOLA2B, BOLA3, BRIX1, BRK1, BSG, BST2, BTF3, BUB3, BUD23, BUD31, BZW1, C11orf58, C12orf57, C19orf53, C1QBP, C8orf33, CACYBP, CALM1, CALM2, CALM3, CALR, CAMTA1, CANX, CAP1, CAPZA1, CAPZB, CBX3, CBX6, CCDC124, CCDC167, CCDC85B, CCL20, CCL3, CCL3L1, CCL3L3, CCL4, CCL4L1, CCL4L2, CCND2, CCND3, CCT2, CCT3, CCT4, CCT5, CCT6A, CCT7, CCT8, CD2, CD320, CD3D, CD47, CD48, CD63, CD7, CD74, CD99, CDC123, CDC37, CDC42, CDK2AP2, CDK4, CDV3, CEBPZ, CFL1, CFLAR, CHCHD10, CHCHD2, CHMP2A, CHURC1, CIAO2B, CIB1, CIRBP, CISD1, CISD2, CISD3, CKLF, CKS1B, CKS2, CLIC1, CLPP, CLTA, CMSS1, CNBP, CNPY2, COA3, COA4, COPE, COPRS, COPS6, COPS9, CORO1A, COX16, COX17, COX20, COX4I1, COX5A, COX5B, COX6A1, COX6B1, COX6C, COX7A2, COX7B, COX7C, COX8A, COXFA4, CREM, CRTAM, CSF2, CSNK2B, CTSC, CWC15, CYC1, CYCS, CYTIP, DAD1, DBI, DCTPP1, DCUN1D5, DCXR, DDOST, DDT, DDX1, DDX18, DDX21, DDX24, DDX39A, DDX46, DDX5, DEK, DESI1, DKC1, DNAJA1, DNAJB11, DNAJB6, DNAJC15, DNAJC2, DNAJC7, DNAJC8, DNLZ, DNMT1, DPY30, DRAP1, DSTN, DUSP2, DUT, DYNLL1, EBNA1BP2, EDF1, EED, EEF1A1, EEF1B2, EEF1D, EEF1E1, EEF1G, EEF2, EFHD2, EID1, EIF1, EIF1AX, EIF1AY, EIF2S1, EIF2S2, EIF3A, EIF3D, EIF3E, EIF3F, EIF3G, EIF3H, EIF3I, EIF3J, EIF3K, EIF3M, EIF4A1, EIF4A3, EIF4G2, EIF5, EIF5A, EIF5AL1, EIF5B, EIF6, ELOB, ELOC, EMC4, EMC6, EMG1, EMP3, ENO1, ENSA, ENY2, ERH, ESF1, EWSR1, EXOSC4, EXOSC8, FABP5, FAM162A, FAM174C, FAM241A, FAU, FBL, FDPS, FIS1, FKBP11, FKBP1A, FKBP2, FRG1, FTL, FUS, FXYD5, G3BP1, GADD45B, GADD45GIP1, GAPDH, GBP1, GBP2, GDI2, GGCT, GHITM, GLRX3, GMFG, GNG5, GNL3, GNLY, GPATCH4, GPR171, GPX1, GPX4, GRPEL1, GSPT1, GSTO1, GSTP1, GTF2A2, GTF3A, GTF3C6, GTPBP4, GUK1, GZMB, GZMH, H2AZ1, H3-3A, H3-3B, H4C3, HCST, HDDC2, HIGD2A, HIKESHI, HINT1, HLA-A, HLA-B, HLA-C, HLA-E, HM13, HMGA1, HMGB1, HMGN1, HMGN2, HNRNPA0, HNRNPA1, HNRNPA1L2, HNRNPA2B1, HNRNPA3, HNRNPAB, HNRNPC, HNRNPD, HNRNPDL, HNRNPF, HNRNPH1, HNRNPK, HNRNPM, HNRNPR, HNRNPU, HOPX, HSBP1, HSD17B10, HSP90AA1, HSP90AB1, HSP90B1, HSPA5, HSPA8, HSPA9, HSPD1, HSPE1, HYPK, ID2, IFI16, IFI6, IFITM1, IFITM2, IFNG, IFT25, IL2RA, IL2RG, IL32, ILF2, ILF3, IMP3, IMP4, IMPDH2, IRF1, IRF4, ISG15, ISG20, ITGB1BP1, JPT1, JTB, JUNB, KARS1, KDELR2, KGD4, KHDRBS1, KLRD1, KPNB1, KRT10, KRTCAP2, KTN1, LAG3, LAGE3, LAMTOR1, LAMTOR2, LAMTOR4, LAMTOR5, LARS1, LCP1, LDHA, LDHB, LMAN1, LMAN2, LRRC59, LRRFIP1, LSM1, LSM2, LSM3, LSM4, LSM5, LSM6, LSM7, LTA, LTB, LY6E, LYST, MACROH2A1, MAGOH, MAGOHB, MANF, MCM7, MCTS1, MDH1, MDH2, MESD, METAP2, METTL26, METTL5, MICOS10, MICOS13, MIF, MLEC, MORF4L1, MRPL1, MRPL11, MRPL12, MRPL13, MRPL14, MRPL15, MRPL17, MRPL18, MRPL20, MRPL21, MRPL22, MRPL23, MRPL24, MRPL27, MRPL3, MRPL32, MRPL33, MRPL36, MRPL4, MRPL41, MRPL47, MRPL51, MRPL52, MRPL54, MRPL55, MRPL57, MRPS12, MRPS15, MRPS16, MRPS18C, MRPS21, MRPS23, MRPS24, MRPS34, MRPS7, MRTO4, MSN, MT-ATP6, MT-CO1, MT-CO2, MT-CO3, MT-CYB, MT-ND1, MT-ND2, MT-ND3, MT-ND4, MT-ND4L, MT-ND5, MT1X, MT2A, MTCH2, MTDH, MTFP1, MTHFD2, MTLN, MYC, MYDGF, MYL12A, MYL12B, MYL6, MZT2B, NAA10, NAA20, NAA38, NACA, NAMPT, NAP1L1, NARS1, NASP, NBEAL1, NCBP2, NDFIP2, NDUFA1, NDUFA11, NDUFA12, NDUFA13, NDUFA2, NDUFA3, NDUFA6, NDUFA9, NDUFAB1, NDUFAF2, NDUFAF3, NDUFAF4, NDUFAF8, NDUFB1, NDUFB10, NDUFB11, NDUFB2, NDUFB3, NDUFB4, NDUFB6, NDUFB7, NDUFB9, NDUFC1, NDUFC2, NDUFS3, NDUFS5, NDUFS6, NDUFS7, NDUFS8, NDUFV2, NEDD8, NFKBIA, NHP2, NICOL1, NIFK, NKG7, NME1, NME1-NME2, NMT1, NOL7, NOLC1, NOP10, NOP14, NOP16, NOP56, NOP58, NPM1, NPM3, NSA2, NSRP1, NUCKS1, NUCLEOLIN, NUDC, NUDT5, NUTF2, OAZ1, ODC1, ORMDL1, ORMDL2, OST4, OSTC, P4HB, PA2G4, PABPC1, PAICS, PAM16, PAPOLA, PARK7, PARP1, PCBP1, PCBP2, PCNA, PDAP1, PDCD11, PDCD5, PDIA3, PDIA4, PDIA6, PEBP1, PET100, PFDN2, PFDN4, PFDN5, PFDN6, PFN1, PGAM1, PGK1, PHB1, PHB2, PHF5A, PHPT1, PIM2, PIM3, PKM, PLEK, PLP2, PMF1, PNO1, POLD2, POLE3, POLE4, POLR1D, POLR2E, POLR2F, POLR2G, POLR2H, POLR2I, POLR2J, POLR2K, POLR2L, POLR3K, POMP, POP7, PPA1, PPAN, PPDPF, PPIA, PPIB, PPM1G, PPP1CA, PPP1R14B, PPP4C, PRDM1, PRDX1, PRDX2, PRDX3, PRDX4, PRDX5, PRDX6, PRELID1, PRF1, PRKDC, PRMT1, PRR13, PRRC2C, PSMA1, PSMA3, PSMA4, PSMA5, PSMA6, PSMA7, PSMB1, PSMB10, PSMB2, PSMB3, PSMB4, PSMB5, PSMB6, PSMB7, PSMB8, PSMB9, PSMC1, PSMC2, PSMC3, PSMC4, PSMC5, PSMD1, PSMD11, PSMD12, PSMD13, PSMD14, PSMD2, PSMD4, PSMD6, PSMD7, PSMD8, PSME1, PSME2, PSMG2, PTGES3, PTMA, PTMS, PTP4A2, PTPN7, PUF60, PUM3, PWP1, PYURF, RAB27A, RAB5IF, RAB7A, RAC1, RAC2, RACK1, RAD23A, RAN, RANBP1, RAP1B, RBIS, RBM17, RBM25, RBM3, RBM39, RBM8A, RBMX, RBPJ, RBX1, REEP5, RER1, REXO2, RGCC, RGS10, RGS16, RHOA, RNASEH2C, RNF145, RNF181, RNF19A, RNF213, RNPS1, ROMO1, RPA2, RPA3, RPF1, RPF2, RPL10, RPL10A, RPL11, RPL12, RPL13, RPL13A, RPL14, RPL15, RPL17, RPL18, RPL18A, RPL19, RPL21, RPL22, RPL22L1, RPL23, RPL23A, RPL24, RPL26, RPL26L1, RPL27, RPL27A, RPL28, RPL29, RPL3, RPL30, RPL31, RPL32, RPL34, RPL35, RPL35A, RPL36, RPL36A, RPL36AL, RPL37, RPL37A, RPL38, RPL39, RPL4, RPL41, RPL5, RPL6, RPL7, RPL7A, RPL7L1, RPL8, RPL9, RPLP0, RPLP1, RPLP2, RPN2, RPS10, RPS11, RPS12, RPS13, RPS14, RPS15, RPS15A, RPS16, RPS17, RPS18, RPS19, RPS19BP1, RPS2, RPS20, RPS21, RPS23, RPS24, RPS25, RPS26, RPS27A, RPS27L, RPS28, RPS29, RPS3, RPS3A, RPS4X, RPS4Y1, RPS5, RPS6, RPS7, RPS8, RPS9, RPSA, RPSA2, RRP15, RRP7A, RSL1D1, RSL24D1, RSRC2, RTRAF, RUVBL1, RUVBL2, RWDD1, S100A10, S100A11, S100A6, SAP18, SAR1A, SDF2L1, SDHB, SDHC, SEC11A, SEC11C, SEC61B, SEC61G, SEC62, SELENOH, SELENOK, SELENOS, SELENOT, SERBP1, SERF2, SERP1, SET, SF3B2, SF3B5, SF3B6, SFPQ, SFXN1, SH2D2A, SH3BGRL3, SIVA1, SKP1, SLA, SLC25A3, SLC25A5, SLC25A6, SLC3A2, SLIRP, SLTM, SLX9, SMIM26, SMS, SNF8, SNRNP27, SNRNP70, SNRPA1, SNRPB, SNRPB2, SNRPC, SNRPD1, SNRPD2, SNRPD3, SNRPE, SNRPF, SNRPG, SNU13, SOD1, SOD2, SON, SPCS1, SPCS2, SPCS3, SRGN, SRI, SRM, SRP14, SRP19, SRP72, SRP9, SRPK1, SRPRB, SRRM1, SRRM2, SRSF11, SRSF2, SRSF3, SRSF7, SRSF9, SS18L2, SSB, SSBP1, SSNA1, SSR2, SSR3, SSR4, SSRP1, SSU72, ST13, STIP1, STOML2, STRAP, SUB1, SUMO1, SUMO2, SUPT16H, SUPT4H1, SURF4, SYNCRIP, SYNGR2, TAF9, TAGLN2, TALDO1, TAP1, TAPBP, TARS1, TBCA, TCP1, TDG, THOC7, THRAP3, TIMCC, TIMM10, TIMM13, TIMM17A, TIMM44, TIMM8B, TKT, TLN1, TMA16, TMA7, TMBIM6, TMCO1, TMED10, TMED2, TMED9, TMEM126A, TMEM147, TMEM160, TMEM167A, TMEM208, TMEM258, TMSB10, TNF, TNFAIP8, TNFRSF18, TNFRSF4, TNFRSF9, TNIP3, TOMM20, TOMM22, TOMM40, TOMM5, TOMM7, TOP1, TPI1, TPM3, TPM4, TPRKB, TPT1, TRA2B, TRAPPC1, TRAPPC2L, TRAPPC3, TRAPPC4, TRIR, TRMT10C, TRMT112, TSPO, TTC1, TUBA1B, TUBA1C, TUBB, TUBB4B, TUFM, TXN, TXN2, TXNDC17, TXNL1, TXNL4A, TYMP, U2AF1, U2SURP, UBA52, UBB, UBC, UBE2D2, UBE2D3, UBE2I, UBE2L3, UBE2L6, UBE2N, UBE2S, UBL5, UBXN1, UBXN4, UCP2, UFC1, UFD1, UFM1, UQCC2, UQCC5, UQCR10, UQCRB, UQCRFS1, UQCRH, UQCRQ, USP16, UTP11, UXT, VAMP8, VAPA, VCP, VDAC1, VDAC2, VPS29, WARS1, WDR1, WDR43, WDR74, WDR83OS, XBP1, XCL1, XCL2, XRCC5, XRCC6, XRN2, YBX1, YBX3, YIF1A, YRDC, YWHAB, YWHAE, YWHAQ, YWHAZ, ZBED2, ZC3H15, ZFP36L1, ZNF593, ZNF706, ZNHIT1, ZNRD2
Column: Table_5.XLSX-CD8T_Mem_AntiCD3-Unnamed_0
Caption: Anti-CD3/CD28 treatment induced CD69 protein expression on NK cells, and transcription of 74 genes (**Supplementary Table 5**)  Click here for additional data file

Genes (1995): AAMP, AATF, ABCE1, ABCF1, ABRACL, ABT1, ACAT2, ACIN1, ACOT7, ACP1, ACTB, ACTG1, ACTR2, ACTR3, ADAR, ADH5, ADI1, ADISSP, ADK, ADRM1, ADSL, ADSS2, ADTRP, AFG3L2, AHCY, AHSA1, AIF1, AIMP1, AIMP2, AIP, AK2, AKR1A1, AKR1B1, ALDOA, ALG13, ALG5, ALKBH2, ALYREF, AMD1, ANAPC11, ANAPC15, ANAPC16, ANAPC5, ANKRD11, ANP32A, ANP32B, ANP32E, ANTKMT, ANXA11, ANXA2, ANXA7, AP2B1, AP2M1, AP2S1, AP3S1, APEX1, APOBEC3C, APOL2, APRT, ARF1, ARF4, ARF5, ARF6, ARGLU1, ARHGDIA, ARHGDIB, ARID5A, ARID5B, ARIH2, ARL14EP, ARL2, ARL5A, ARL6IP4, ARL6IP5, ARLN, ARMC10, ARMH1, ARPC1B, ARPC2, ARPC3, ARPC4, ARPC5, ARPC5L, ARPP19, ASNSD1, ASXL1, ATAD2, ATF4, ATG12, ATG3, ATIC, ATOX1, ATP1B3, ATP5F1A, ATP5F1B, ATP5F1C, ATP5F1D, ATP5F1E, ATP5IF1, ATP5MC1, ATP5MC2, ATP5MC3, ATP5ME, ATP5MF, ATP5MG, ATP5MJ, ATP5MK, ATP5PB, ATP5PD, ATP5PF, ATP5PO, ATP6V0B, ATP6V0E1, ATP6V1E1, ATP6V1F, ATP6V1G1, ATRAID, AUP1, AURKAIP1, B2M, BACC1, BAG1, BANF1, BATF, BATF3, BAX, BAZ1A, BAZ1B, BBLN, BCAP31, BCAS2, BCCIP, BCL2A1, BCL2L12, BCL7C, BCLAF1, BEST1, BID, BLOC1S1, BLOC1S2, BLVRA, BMS1, BOLA2B, BOLA3, BRD2, BRD7, BRD9, BRI3, BRIX1, BRK1, BRMS1, BSG, BST2, BTF3, BTF3L4, BTG3, BUB3, BUD23, BUD31, BYSL, BZW1, BZW2, C11orf58, C12orf57, C14orf119, C19orf53, C1D, C1QBP, C1orf122, C1orf35, C8orf33, C9orf78, CACYBP, CALM1, CALM2, CALM3, CALR, CAMTA1, CANX, CAP1, CAPNS1, CAPRIN1, CAPZA1, CAPZA2, CAPZB, CAST, CBR1, CBX1, CBX3, CBX5, CBX6, CCAR1, CCDC12, CCDC124, CCDC137, CCDC167, CCDC25, CCDC47, CCDC59, CCDC85B, CCL2, CCL22, CCL3, CCL4, CCNC, CCND2, CCND3, CCNI, CCR7, CCT2, CCT3, CCT4, CCT5, CCT6A, CCT7, CCT8, CD164, CD2, CD27, CD28, CD2BP2, CD320, CD3D, CD3E, CD3G, CD40LG, CD44, CD47, CD48, CD52, CD53, CD6, CD63, CD69, CD7, CD74, CD81, CD82, CD99, CDC123, CDC26, CDC37, CDC42, CDC42SE1, CDC42SE2, CDC5L, CDK11A, CDK11B, CDK2AP2, CDK4, CDKN2D, CDV3, CEBPZ, CENPH, CENPM, CENPU, CENPV, CENPW, CFAP20, CFAP298, CFAP97, CFDP1, CFL1, CFLAR, CHCHD1, CHCHD10, CHCHD2, CHCHD3, CHCHD5, CHCHD7, CHD4, CHEK1, CHLSN, CHMP2A, CHMP2B, CHMP4A, CHMP4B, CHMP5, CHORDC1, CHTOP, CHURC1, CIAO1, CIAO2A, CIAO2B, CIB1, CINP, CIRBP, CISD1, CISD2, CISD3, CISH, CKLF, CKS1B, CKS2, CLDND1, CLEC2D, CLIC1, CLINT1, CLNS1A, CLPP, CLSPN, CLTA, CLTB, CMC1, CMC2, CMSS1, CNBP, CNIH4, CNOT7, CNOT9, CNPY2, COA3, COA4, COA6, COMMD1, COMMD3, COMMD4, COMMD6, COPE, COPRS, COPS3, COPS5, COPS6, COPS9, COPZ1, CORO1A, CORO1B, COTL1, COX14, COX16, COX17, COX20, COX4I1, COX5A, COX5B, COX6A1, COX6B1, COX6C, COX7A2, COX7A2L, COX7B, COX7C, COX8A, COXFA4, CPNE1, CRELD2, CREM, CRIP1, CS, CSDE1, CSK, CSNK1A1, CSNK2A1, CSNK2B, CSTB, CTNNBL1, CTSB, CUTA, CWC15, CXCL8, CYB5A, CYBA, CYBC1, CYC1, CYCS, CYRIB, CYTIP, DAD1, DAP3, DARS1, DAZAP1, DAZAP2, DBF4, DBI, DBNL, DCAF13, DCTN6, DCTPP1, DCUN1D5, DCXR, DDA1, DDIT4, DDOST, DDT, DDX1, DDX18, DDX21, DDX24, DDX27, DDX39A, DDX3X, DDX46, DDX5, DDX52, DDX56, DEK, DENR, DERL2, DESI1, DGUOK, DHFR, DHX15, DHX36, DHX9, DIMT1, DKC1, DMAC1, DNAJA1, DNAJA2, DNAJB11, DNAJB6, DNAJC15, DNAJC19, DNAJC2, DNAJC21, DNAJC7, DNAJC8, DNAJC9, DNLZ, DNMT1, DNPEP, DNPH1, DNTTIP2, DPH3, DPM1, DPM2, DPP7, DPY30, DRAP1, DRG1, DSTN, DTYMK, DUS1L, DUSP2, DUSP23, DUSP4, DUT, DYNC1I2, DYNLL1, DYNLRB1, DYNLT1, EBNA1BP2, EBP, EBPL, ECH1, ECHDC1, ECHS1, EDF1, EED, EEF1A1, EEF1B2, EEF1D, EEF1E1, EEF1G, EEF2, EFHD2, EID1, EIF1, EIF1AX, EIF1AY, EIF1B, EIF2A, EIF2B1, EIF2S1, EIF2S2, EIF2S3, EIF3A, EIF3B, EIF3D, EIF3E, EIF3F, EIF3G, EIF3H, EIF3I, EIF3J, EIF3K, EIF3L, EIF3M, EIF4A1, EIF4A3, EIF4B, EIF4E, EIF4E2, EIF4EBP1, EIF4G1, EIF4G2, EIF4H, EIF5, EIF5A, EIF5AL1, EIF5B, EIF6, ELAVL1, ELOB, ELOC, ELOF1, ELP5, EMC4, EMC6, EMC7, EMD, EMG1, EMP3, ENO1, ENSA, ENY2, EPRS1, ERG28, ERGIC3, ERH, ERI3, ERP29, ESD, ESF1, ETF1, ETFA, ETFB, ETHE1, ETS1, EWSR1, EXOC2, EXOSC1, EXOSC3, EXOSC4, EXOSC5, EXOSC7, EXOSC8, EXOSC9, EZH2, EZR, FAAP20, FABP5, FAM107B, FAM133B, FAM162A, FAM174C, FAM177A1, FAM204A, FAM241A, FAM50A, FARSA, FARSB, FAU, FBL, FCER1G, FDFT1, FDPS, FDX1, FEN1, FERMT3, FIBP, FIS1, FKBP11, FKBP1A, FKBP2, FKBP3, FKBP4, FKBP8, FLNA, FMC1-LUC7L2, FNBP1, FOXP1, FRG1, FSAF1, FTH1, FTL, FTSJ3, FUBP1, FUNDC2, FUOM, FUS, FXN, FXR1, FXYD5, FYRD1, G3BP1, G3BP2, GABARAP, GABARAPL2, GADD45B, GADD45GIP1, GAPDH, GAR1, GART, GATD3, GBP1, GBP2, GBP4, GBP5, GCHFR, GDI2, GEMIN6, GEMIN7, GET3, GFUS, GGCT, GHITM, GINS2, GLO1, GLRX2, GLRX3, GLRX5, GMFG, GMNN, GMPS, GNAI2, GNAS, GNB1, GNB2, GNG5, GNG8, GNL2, GNL3, GNLY, GNPDA1, GPATCH4, GPI, GPN3, GPR171, GPX1, GPX4, GRB2, GRHPR, GRPEL1, GRSF1, GRWD1, GSDMD, GSPT1, GSTK1, GSTO1, GSTP1, GTF2A2, GTF2F1, GTF2H2, GTF2H5, GTF3A, GTF3C6, GTPBP4, GUK1, GYPC, GZMB, GZMM, H1-10, H2AZ1, H2AZ2, H3-3A, H3-3B, H4C3, HADHA, HARS1, HAT1, HAUS1, HAX1, HCLS1, HCST, HDAC1, HDAC2, HDDC2, HDGF, HEBP2, HELLS, HERPUD1, HIF1A, HIGD1A, HIGD2A, HIKESHI, HINT1, HINT2, HLA-A, HLA-B, HLA-C, HLA-DPA1, HLA-DRA, HLA-DRB1, HLA-E, HLA-F, HM13, HMGA1, HMGB1, HMGB2, HMGN1, HMGN2, HMGN3, HMOX2, HNRNPA0, HNRNPA1, HNRNPA1L2, HNRNPA2B1, HNRNPA3, HNRNPAB, HNRNPC, HNRNPD, HNRNPDL, HNRNPF, HNRNPH1, HNRNPH3, HNRNPK, HNRNPL, HNRNPM, HNRNPR, HNRNPU, HPF1, HPRT1, HRAS, HSBP1, HSD17B10, HSP90AA1, HSP90AB1, HSP90B1, HSPA14, HSPA4, HSPA5, HSPA8, HSPA9, HSPB1, HSPBP1, HSPD1, HSPE1, HSPH1, HUWE1, HYPK, IAH1, ID2, IDH2, IDH3B, IDH3G, IER2, IFI16, IFI27L2, IFI35, IFI6, IFITM1, IFITM2, IFITM3, IFNG, IFRD2, IFT25, IK, IL2, IL27RA, IL2RA, IL2RG, IL32, ILF2, ILF3, IMMT, IMP3, IMP4, IMPDH2, IRF1, IRF4, IRF8, ISCU, ISG15, ISG20, ISOC2, ISY1, ITGAE, ITGB1BP1, ITGB2, ITPA, JAGN1, JAML, JOSD2, JPT1, JTB, JUNB, KARS1, KDELR2, KGD4, KHDRBS1, KIAA1143, KIF2A, KIF5B, KNOP1, KPNA2, KPNB1, KRR1, KRT10, KRTCAP2, KTN1, KXD1, LAG3, LAGE3, LAMTOR1, LAMTOR2, LAMTOR4, LAMTOR5, LAP3, LAPTM5, LARP1, LARP7, LARS1, LAT, LCK, LCP1, LCP2, LDHA, LDHB, LEPROTL1, LGALS1, LIMD2, LITAF, LLPH, LMAN1, LMAN2, LPIN2, LPXN, LRPAP1, LRR1, LRRC59, LRRFIP1, LSM1, LSM10, LSM12, LSM2, LSM3, LSM4, LSM5, LSM6, LSM7, LTA, LTA4H, LTAP1, LTB, LTV1, LUC7L3, LY6E, LYAR, LYPLA1, LYPLA2, LYRM4, M6PR, MACROH2A1, MAD2L1, MAD2L2, MAGOH, MAGOHB, MALSU1, MANF, MAP1LC3B, MAP2K2, MAP2K3, MAP7D3, MAPKAPK3, MAPRE1, MAT2A, MATR3, MAZ, MBNL1, MCM2, MCM3, MCM5, MCM6, MCM7, MCRIP2, MCTS1, MCUB, MCUR1, MDH1, MDH2, MEA1, MEAF6, MED10, MED28, MED30, MED4, MESD, METAP2, METTL26, METTL5, METTL9, MFNG, MICOS10, MICOS13, MIEN1, MIER1, MIF, MITD1, MIX23, MKKS, MLEC, MLF2, MLX, MMADHC, MOB1A, MORF4L1, MPC2, MPDU1, MPG, MPHOSPH10, MPHOSPH6, MPLKIP, MRPL1, MRPL11, MRPL12, MRPL13, MRPL14, MRPL15, MRPL16, MRPL17, MRPL18, MRPL19, MRPL2, MRPL20, MRPL21, MRPL22, MRPL23, MRPL24, MRPL27, MRPL28, MRPL3, MRPL32, MRPL33, MRPL34, MRPL35, MRPL36, MRPL37, MRPL39, MRPL4, MRPL40, MRPL41, MRPL42, MRPL43, MRPL46, MRPL47, MRPL50, MRPL51, MRPL52, MRPL53, MRPL54, MRPL55, MRPL57, MRPL58, MRPL9, MRPS10, MRPS11, MRPS12, MRPS14, MRPS15, MRPS16, MRPS18A, MRPS18B, MRPS18C, MRPS2, MRPS21, MRPS23, MRPS24, MRPS25, MRPS26, MRPS28, MRPS31, MRPS33, MRPS34, MRPS35, MRPS5, MRPS6, MRPS7, MRPS9, MRTO4, MSN, MT-ATP6, MT-ATP8, MT-CO1, MT-CO2, MT-CO3, MT-CYB, MT-ND1, MT-ND2, MT-ND3, MT-ND4, MT-ND4L, MT-ND5, MT-ND6, MT1X, MT2A, MTCH2, MTDH, MTFP1, MTHFD2, MTLN, MTPN, MTREX, MTX1, MX1, MYC, MYCBP, MYCBP2, MYDGF, MYG1, MYH9, MYL12A, MYL12B, MYL6, MZT2A, MZT2B, NAA10, NAA15, NAA20, NAA38, NAA50, NABP2, NACA, NAE1, NAMPT, NANS, NAP1L1, NAP1L4, NAPA, NARS1, NASP, NAXE, NBEAL1, NCBP2, NCBP2AS2, NCOR1, NDFIP1, NDFIP2, NDUFA1, NDUFA10, NDUFA11, NDUFA12, NDUFA13, NDUFA2, NDUFA3, NDUFA5, NDUFA6, NDUFA8, NDUFA9, NDUFAB1, NDUFAF2, NDUFAF3, NDUFAF4, NDUFAF8, NDUFB1, NDUFB10, NDUFB11, NDUFB2, NDUFB3, NDUFB4, NDUFB5, NDUFB6, NDUFB7, NDUFB9, NDUFC1, NDUFC2, NDUFS2, NDUFS3, NDUFS4, NDUFS5, NDUFS6, NDUFS7, NDUFS8, NDUFV1, NDUFV2, NDUFV3, NEDD8, NELFE, NENF, NFE2L2, NFKB1, NFKBIA, NFKBIB, NGDN, NHP2, NICOL1, NIFK, NINJ1, NIP7, NIT2, NKG7, NME1, NME1-NME2, NME2, NME4, NMI, NMT1, NOB1, NOC2L, NOC3L, NOL7, NOL8, NOLC1, NONO, NOP10, NOP14, NOP16, NOP53, NOP56, NOP58, NOPCHAP1, NOSIP, NPC2, NPM1, NPM3, NSA2, NSFL1C, NSMCE1, NSRP1, NT5C, NTMT1, NUBP1, NUBP2, NUCKS1, NUCLEOLIN, NUDC, NUDCD2, NUDT1, NUDT21, NUDT22, NUDT5, NUP62, NUTF2, NXT1, OAZ1, OCIAD1, OCIAD2, ODC1, OLA1, ORMDL1, ORMDL2, OST4, OSTC, OTUB1, OXA1L, P4HB, PA2G4, PABPC1, PABPC4, PABPN1, PAFAH1B3, PAICS, PAIP2, PAK1IP1, PAK2, PAM16, PAPOLA, PARK7, PARL, PARP1, PAXX, PBDC1, PCBP1, PCBP2, PCLAF, PCMT1, PCNA, PCNP, PDAP1, PDCD10, PDCD11, PDCD2, PDCD5, PDCD6, PDCL3, PDHA1, PDHB, PDIA3, PDIA4, PDIA6, PDXK, PEBP1, PES1, PET100, PFDN1, PFDN2, PFDN4, PFDN5, PFDN6, PFN1, PGAM1, PGD, PGK1, PGLS, PGP, PHAX, PHB1, PHB2, PHF14, PHF5A, PHPT1, PIH1D1, PIM2, PIM3, PIN1, PIN4, PITHD1, PITPNB, PKM, PLEKHJ1, PLGRKT, PLP2, PMAIP1, PMF1, PMPCB, PMVK, PNN, PNO1, POLD2, POLDIP2, POLE3, POLE4, POLR1C, POLR1D, POLR1F, POLR1G, POLR1H, POLR2C, POLR2E, POLR2F, POLR2G, POLR2H, POLR2I, POLR2J, POLR2K, POLR2L, POLR3H, POLR3K, POMP, POP4, POP5, POP7, PPA1, PPA2, PPAN, PPDPF, PPHLN1, PPIA, PPIB, PPID, PPIF, PPIG, PPIH, PPM1G, PPP1CA, PPP1CB, PPP1CC, PPP1R14B, PPP1R2, PPP1R7, PPP2CA, PPP2R1A, PPP4C, PPP4R2, PPT1, PQBP1, PRDX1, PRDX2, PRDX3, PRDX4, PRDX5, PRDX6, PRELID1, PRELID3B, PRICKLE4, PRIM1, PRKDC, PRMT1, PRP4K, PRPF19, PRPF31, PRPF38B, PRPF40A, PRPF6, PRR13, PRRC2C, PSAP, PSENEN, PSMA1, PSMA3, PSMA4, PSMA5, PSMA6, PSMA7, PSMB1, PSMB10, PSMB2, PSMB3, PSMB4, PSMB5, PSMB6, PSMB7, PSMB8, PSMB9, PSMC1, PSMC2, PSMC3, PSMC4, PSMC5, PSMC6, PSMD1, PSMD11, PSMD12, PSMD13, PSMD14, PSMD2, PSMD3, PSMD4, PSMD6, PSMD7, PSMD8, PSMD9, PSME1, PSME2, PSME3, PSMF1, PSMG1, PSMG2, PSMG3, PTBP1, PTGES2, PTGES3, PTMA, PTP4A2, PTPMT1, PTPN1, PTPN6, PTPN7, PTPRC, PTPRCAP, PTRH1, PTS, PUF60, PUM3, PWP1, PYCR1, PYCR2, PYURF, QTRT1, RAB10, RAB11A, RAB1B, RAB2A, RAB5C, RAB5IF, RAB7A, RAB8A, RABAC1, RABEP1, RABGGTB, RAC1, RAC2, RACK1, RAD21, RAD23A, RAD23B, RAD51C, RALA, RALBP1, RALY, RAN, RANBP1, RANGRF, RAP1A, RAP1B, RARS1, RBBP4, RBBP7, RBCK1, RBIS, RBM17, RBM25, RBM27, RBM28, RBM3, RBM39, RBM42, RBM8A, RBMX, RBPJ, RBX1, RCC1, RDX, REEP5, REL, RELB, RER1, REX1BD, REXO2, REXO4, RFC1, RFC3, RFC4, RFXANK, RGCC, RGS10, RGS16, RHEB, RHOA, RHOF, RHOG, RILPL2, RIOK1, RNASEH2A, RNASEH2B, RNASEH2C, RNASEK, RNASET2, RNF126, RNF145, RNF181, RNF19A, RNF213, RNF7, RNH1, RNMT, RNPS1, ROMO1, RPA2, RPA3, RPAIN, RPAP3, RPF1, RPF2, RPIA, RPL10, RPL10A, RPL11, RPL12, RPL13, RPL13A, RPL14, RPL15, RPL17, RPL18, RPL18A, RPL19, RPL21, RPL22, RPL22L1, RPL23, RPL23A, RPL24, RPL26, RPL26L1, RPL27, RPL27A, RPL28, RPL29, RPL3, RPL30, RPL31, RPL32, RPL34, RPL35, RPL35A, RPL36, RPL36A, RPL36AL, RPL37, RPL37A, RPL38, RPL39, RPL39L, RPL4, RPL41, RPL5, RPL6, RPL7, RPL7A, RPL7L1, RPL8, RPL9, RPLP0, RPLP1, RPLP2, RPN1, RPN2, RPP21, RPP30, RPS10, RPS11, RPS12, RPS13, RPS14, RPS15, RPS15A, RPS16, RPS17, RPS18, RPS19, RPS19BP1, RPS2, RPS20, RPS21, RPS23, RPS24, RPS25, RPS26, RPS27, RPS27A, RPS27L, RPS28, RPS29, RPS3, RPS3A, RPS4X, RPS4Y1, RPS5, RPS6, RPS7, RPS8, RPS9, RPSA, RPSA2, RPUSD3, RRP1, RRP15, RRP1B, RRP7A, RRP9, RRS1, RSL1D1, RSL24D1, RSRC1, RSRC2, RTCB, RTF1, RTF2, RTRAF, RUNX3, RUVBL1, RUVBL2, RWDD1, S100A10, S100A11, S100A4, S100A6, S100A8, SAE1, SAFB, SAMM50, SAMSN1, SAP18, SAP30BP, SAR1A, SAT1, SATB1, SBDS, SCAF11, SCAMP3, SCAND1, SCNM1, SCO2, SCP2, SDAD1, SDF2L1, SDF4, SDHAF3, SDHB, SDHC, SDHD, SEC11A, SEC11C, SEC13, SEC61A1, SEC61B, SEC61G, SEC62, SELENOH, SELENOK, SELENOS, SELENOT, SELENOW, SERBP1, SERF2, SERP1, SERPINB1, SET, SF1, SF3A3, SF3B1, SF3B2, SF3B4, SF3B5, SF3B6, SFPQ, SFT2D1, SFXN1, SH2D2A, SH3BGRL3, SHMT2, SIAH2, SINHCAF, SIVA1, SKIC8, SKP1, SLA, SLBP, SLC1A5, SLC25A11, SLC25A3, SLC25A39, SLC25A5, SLC25A6, SLC38A5, SLC39A4, SLC3A2, SLC43A3, SLIRP, SLTM, SLX9, SMAP2, SMARCA4, SMARCA5, SMARCB1, SMARCC1, SMARCE1, SMC1A, SMC2, SMC3, SMC4, SMC5, SMDT1, SMIM11, SMIM12, SMIM26, SMIM7, SMS, SNAPC5, SNAPIN, SNF8, SNRNP200, SNRNP25, SNRNP27, SNRNP40, SNRNP70, SNRPA, SNRPA1, SNRPB, SNRPB2, SNRPC, SNRPD1, SNRPD2, SNRPD3, SNRPE, SNRPF, SNRPG, SNU13, SNW1, SNX17, SNX3, SNX5, SNX6, SOCS1, SOD1, SOD2, SON, SP100, SP110, SPAG7, SPCS1, SPCS2, SPCS3, SPOUT1, SQOR, SQSTM1, SRA1, SREK1, SREK1IP1, SRGN, SRI, SRM, SRP14, SRP19, SRP72, SRP9, SRPK1, SRPRA, SRPRB, SRRM1, SRRM2, SRRT, SRSF1, SRSF10, SRSF11, SRSF2, SRSF3, SRSF4, SRSF5, SRSF6, SRSF7, SRSF9, SS18L2, SSB, SSBP1, SSBP4, SSNA1, SSR1, SSR2, SSR3, SSR4, SSRP1, SSU72, ST13, STAG2, STAT1, STAT3, STAU1, STIP1, STK4, STMN1, STMP1, STOML2, STRAP, STUB1, SUB1, SUCLG1, SUGT1, SUMO1, SUMO2, SUMO3, SUPT16H, SUPT4H1, SUPT5H, SURF2, SURF4, SURF6, SUZ12, SVIP, SYAP1, SYF2, SYNCRIP, SYNGR2, SZRD1, TAF10, TAF11, TAF1D, TAF7, TAF9, TAGLN2, TALDO1, TAP1, TAPBP, TARS1, TAX1BP1, TBCA, TBCB, TCEA1, TCEAL8, TCERG1, TCF25, TCOF1, TCP1, TDG, TECR, TERF2IP, TEX30, TFAM, TFDP1, TFRC, TGFB1, TGS1, THOC2, THOC3, THOC6, THOC7, THRAP3, THUMPD3, THYN1, TIMCC, TIMM10, TIMM13, TIMM17A, TIMM17B, TIMM23, TIMM44, TIMM50, TIMM8A, TIMM8B, TIMM9, TIPIN, TK1, TKT, TLE5, TLN1, TMA16, TMA7, TMBIM4, TMBIM6, TMCO1, TMED10, TMED2, TMED9, TMEM106C, TMEM109, TMEM126A, TMEM126B, TMEM141, TMEM147, TMEM14B, TMEM14C, TMEM160, TMEM165, TMEM167A, TMEM18, TMEM183A, TMEM205, TMEM208, TMEM230, TMEM256, TMEM258, TMEM50A, TMEM59, TMEM70, TMPO, TMSB10, TMSB4X, TNF, TNFAIP3, TNFAIP8, TNFRSF14, TNFRSF18, TNFRSF4, TNFSF14, TNIP2, TNIP3, TOMM20, TOMM22, TOMM40, TOMM5, TOMM7, TOP1, TPI1, TPM3, TPM4, TPR, TPRKB, TPT1, TRA2B, TRAF1, TRAP1, TRAPPC1, TRAPPC2L, TRAPPC3, TRAPPC4, TRAPPC5, TRIAP1, TRIM28, TRIR, TRMT10C, TRMT112, TRMT6, TRUB2, TSFM, TSLIG1, TSPO, TSR1, TSR3, TSTD1, TTC1, TUBA1B, TUBA1C, TUBA4A, TUBB, TUBB4B, TUBG1, TUFM, TUSC2, TWF2, TXN, TXN2, TXNDC17, TXNDC9, TXNL1, TXNL4A, TYMP, TYMS, TYROBP, TYW3, U2AF1, U2AF2, U2SURP, UBA1, UBA2, UBA52, UBALD2, UBB, UBC, UBE2A, UBE2B, UBE2C, UBE2D2, UBE2D3, UBE2G2, UBE2I, UBE2J2, UBE2K, UBE2L3, UBE2L6, UBE2M, UBE2N, UBE2S, UBE2T, UBE2V1, UBE2V2, UBL5, UBXN1, UBXN4, UCHL3, UCHL5, UFC1, UFD1, UFM1, UMPS, UPF2, UQCC2, UQCC5, UQCR10, UQCRB, UQCRC1, UQCRC2, UQCRFS1, UQCRH, UQCRQ, URI1, URM1, UROD, UROS, USP1, USP14, USP16, UTP11, UTP14A, UTP18, UTP6, UXT, VAMP5, VAMP8, VAPA, VBP1, VCP, VDAC1, VDAC2, VDAC3, VKORC1, VMA21, VPS25, VPS28, VPS29, VPS35, VRK1, VSIR, VTI1B, WARS1, WBP4, WDR1, WDR12, WDR18, WDR43, WDR46, WDR74, WDR77, WDR83OS, WTAP, XRCC5, XRCC6, XRN2, XTBD1, YAF2, YBX1, YBX3, YDJC, YEATS4, YIF1A, YRDC, YTHDC1, YTHDF2, YWHAB, YWHAE, YWHAH, YWHAQ, YWHAZ, ZBED2, ZC3H13, ZC3H15, ZC3H8, ZCCHC10, ZCRB1, ZDHHC12, ZFP36L1, ZMAT2, ZNF207, ZNF511, ZNF593, ZNF706, ZNG1A, ZNG1B, ZNG1E, ZNHIT1, ZNHIT3, ZNRD2, ZPR1, ZRANB2, ZWINT
Column: Table_5.XLSX-CD4T_Naive_AntiCD3-Unnamed_0
Caption: Anti-CD3/CD28 treatment induced CD69 protein expression on NK cells, and transcription of 74 genes (**Supplementary Table 5**)  Click here for additional data file

Paper: PMC8010670 (part 2 of 4)
